Paper: PMC6933601
Gene lists read by software from the paper's tables and supplementary files (Rummagene). Names were converted to human gene symbols, whatever the organism studied; row order is not kept.

Column: fonc-09-01458.nxml--Molecular_target
Caption: strategies targeting resistance mechanisms hindering their clinical efficacy. At any rate, novel therapeutic targets (**Table 1**)  Current targeted therapies and immunotherapies targets under evaluation in preclinical and/or clinical development in North America and Europe for rhabdomyosarcomaBRD4CHD4HDACALKPLK1GSK3βPI3K/mTORMEK1FGFRIGF-1RVEGFMulti-RTKsSMONOTCHCDK4/6Wee1PARPBcl-2XIAPImmunotherapyB7-H3HER2EGFRCTLA-4PD-1/PD-L1
Genes (14): CHD4, BCL2, ERBB2, VEGFA, HDAC9, SMO, EGFR, CTLA4, CD276, MAP2K1, PLK1, XIAP, ALK, BRD4
